Gene lists read by software from the paper's tables and supplementary files (Rummagene). Names were converted to human gene symbols, whatever the organism studied; row order is not kept.

Genes (10): MAPK10, ITK, JAK2, CDK2, PAK1, AURKA, CHEK1, MAPK1, PDK1, HGF
Column: v1.xml-Table_1-Kinases; v1.xml-Table_2-I17; v1.xml-Table_2-KSA; v1.xml-Table_2-STU; v1.xml-Table_2-460; and 3 more

Genes (6): JAK2, AURKA, MAPK1, PDK1, CHEK1, PAK1
Column: v1.xml-Table_3-Kinase_1

Paper: PMC8991440
